Paper: PMC3399270
Source: Rummagene, which extracts columns of genes from supplementary tables. Genes are given as human symbols even where the study used another organism, and not in the table's order.

Column: v1.xml-Table_II-Unnamed_2
Genes (16): GSTA1, GSTA2, GSTA3, GSTA4, GSTA5, GSTM1, GSTM2, GSTM3, GSTM4, GSTM5, GSTO1, GSTO2, GSTP1, GSTT1, GSTT2B, GSTZ1
